Paper: PMC9425088 (part 1 of 3)
Source: Rummagene, which extracts columns of genes from supplementary tables. Genes are given as human symbols even where the study used another organism, and not in the table's order.

Column: DataSheet1.XLSX-Table_S1-Unnamed_3
Caption: Click here for additional data file
Genes (494): EXOSC10, EIF2S2, DHX9, TIAL1, DCAF15, NOSIP, BUD13, SMN1, DHX15, LGALS3, GPATCH8, ELAVL4, PCBP3, CELF6, SNRPA, XAB2, ELAVL2, HSPA1A, YJU2, RNPS1, HNRNPR, ZNF326, MBNL2, SNRPE, DDX27, NCBP3, SRSF7, EWSR1, CDK11A, ALYREF, CDC40, CDK10, SF1, DDB1, ZRSR2, CRNKL1, RBMS3, MYEF2, SRPK2, NCBP2, PRPF18, GPATCH1, PRPF31, HNRNPA2B1, PABPC3, RBM8A, RNF34, HNRNPCL1, LSM3, GEMIN2, LSM8, RBMXL1, TFIP11, AQR, FBL, RBMS1, RBFOX3, SRSF11, FRA10AC1, DDX17, AKAP17A, RRP1, RNF20, ZC3H11A, SNRPB2, SRRT, ZC3H10, ILF3, ACIN1, HNRNPU, DDX39B, SPEN, CWC15, ZMAT5, YJU2B, ZC3HAV1, ZCCHC8, HNRNPDL, EEF1A1, SNRNP200, QKI, WBP4, IGF2BP1, RBM15, DHX32, FMR1, CELF3, CIRBP, CDK12, SYNCRIP, NELFE, RBM4B, PRPF40B, HNRNPA1L2, ELAVL1, CFLAR, DNAJC8, CLK2, SRSF10, SDE2, SNRPD2, TOP1MT, THOC7, SMNDC1, RBM15B, FUS, SF3B4, ISY1, NSRP1, INTS7, INTS6, RBM26, FAM50B, DDX19B, ESS2, ZNF638, RBM17, PABPC4, ZMYM3, INTS1, C9orf78, CPEB2, DDX41, SNW1, SNRNP70, RBMX, EFTUD2, SRPK3, HSPA8, YTHDC1, ANKHD1, DHX36, CFAP20, SNURF, CLASRP, NRIP2, KHDC4, SRSF8, PDCD7, HNRNPH2, LUC7L, TIA1, PRPF38B, ESRP1, RBM46, YBX1, SNIP1, GPATCH11, PPIL3, DHX38, DDX5, DDX21, MBNL1, PSEN1, SNRPA1, PRPF38A, RBMX2, RAVER2, HNRNPA1, DNAJC6, FAM32A, CHERP, MOV10, RBM5, DDX42, AAR2, RBM23, U2AF1L4, SCAF1, RBFOX1, ZC3H4, ENOX1, MFSD11, CDC5L, HNRNPA3, DDX3X, SNRPG, TOPORS, HNRNPD, GRSF1, HNRNPH1, CLK4, SLU7, ARL6IP4, SFPQ, NCBP1, HNRNPH3, CCAR1, MSI2, SFSWAP, CNOT4, EIF4A3, DDX6, SART1, RNF40, SRSF5, ZNF830, DDX19A, SF3B3, LOC102724594, HNRNPLL, SNRPN, PRPF39, CLK1, RBBP6, NKAP, CPEB1, PNISR, U2SURP, U2AF1, NOVA2, RBFOX2, PPP1R8, RBM27, LUC7L2, DHX8, SNRNP35, SCAF11, FUBP1, SF3B1, THOC2, MTREX, VIRMA, THRAP3, RRP1B, SCAF4, PRPF4, FUBP3, HNRNPC, RBM10, RAVER1, PRCC, MBNL3, RBM24, BCAS1, TRIM24, NUMA1, HNRNPA1L3, WT1, UBL5, RBM4, LSM1, HNRNPAB, ZCRB1, U2AF2, LIN28A, CCAR2, NUDT21, DDX1, TUT1, CWC22, EIF3A, BUB3, TNPO1, PRP4K, LSM5, SNRNP27, HSPA1B, RBM14, JUP, DHX57, PSKH1, TOE1, RBMY1E, DHX30, RBM20, INTS5, RBMY1J, MATR3, DHX16, PRPF19, HNRNPUL1, RBMY1A1, CWC27, ZNF346, PPRC1, SRSF9, INTS3, SRRM2, RBMY1F, TRA2A, NRDE2, RNF213, GPKOW, SF3A3, LSM10, C1QBP, SIN3A, PPIL1, SRRM4, TNPO3, PTBP3, SRSF3, A1CF, CLK3, RBMXL2, IGF2BP2, ZC3H18, PLRG1, NUCLEOLIN, DDX20, NR5A1, CENATAC, RBM22, CEP131, CSN3, CCNQ, PHF5A, PRPF3, DHX34, ZC3H14, ELAVL3, CELF2, SUGP1, DDX50, RBM41, SRSF2, RBM42, TCERG1, ZBTB35, ZFR, MSI1, SF3B2, SNRPC, TTC14, FRG1, PABPN1, GPATCH3, PRPF6, WDR83, SRSF12, CELF5, SAMD4A, RBM11, SRSF4, TXNL4A, FXR1, STEEP1, PPIL2, MAGOH, PPIG, AR, ARGLU1, PRMT9, DDX23, SAP18, PABPC1, SRSF6, PUM2, RBMY1D, PPM1G, CACTIN, SF3B5, HNRNPF, PRPF8, HNRNPUL2, PPIH, HNRNPL, NONO, AURKA, SUGP2, RBM6, ZNF207, LSM6, SNRNP40, G3BP1, BCAS2, SRSF1, HSPA5, TAF15, SSB, LSM7, RBMY1B, IGF2BP3, TRA2B, ZCCHC10, PNN, SYF2, ESRP2, CTNNBL1, LSM2, SAP30BP, ZMAT2, RALYL, SNRPF, CCDC12, NOVA1, DAZAP1, DHX35, DDX39A, RALY, INTS4, SRRM1, HNRNPM, PCBP1, WTAP, RBM47, THOC1, RBM28, RBM25, SART3, USP39, NOL3, MFAP1, PPP1CA, RBM7, YBX2, DHX40, RACK1, PCBP2, G3BP2, SIAH1, PPWD1, CD2BP2, CLNS1A, SNRNP48, HTATSF1, WBP11, SF3A1, PUF60, CPSF6, SEC31B, ZRANB2, RBMY1C, SF3A2, KHDRBS3, RBM39, DDA1, FXR2, LENG1, SNRPD1, KHSRP, HNRNPA0, RNPC3, SRRM3, PSIP1, LUC7L3, RBM3, CWC25, PQBP1, SON, PABPC5, DDX18, RBM38, SNRNP25, PPIL4, SNRPD3, IK, GEMIN5, NAA38, THOC3, SMU1, BUD31, HNRNPK, CELF1, SNU13, DDX46, PRPF40A, PCBP4, PAXBP1, KHDRBS2, WDR77, CELF4, CPEB4, YBX3, TRIR, THOC6, SREK1, RBM45, PTBP1, THOC5, KIN, TFE3, FAM50A, SNRPB, DDX3Y, PTBP2, HSPB1, SF3B6, LSM4, MELK, CPEB3, BAG2, RNF113A, ILF2, INTS6L, TARDBP, ZC3H13, SRPK1, SRP54, AGGF1, KHDRBS1, PPIE, PRMT5

Column: DataSheet1.XLSX-Table_S1-Unnamed_10
Caption: Click here for additional data file
Genes (117): RBM17, DDX21, THRAP3, SFPQ, CCAR1, SON, RBM22, U2AF2, TIAL1, THOC1, DDX41, YBX2, TAF15, ZMYM3, HNRNPDL, PHF5A, PCBP1, ZNF346, ZC3H10, HNRNPL, ZNF207, KHSRP, ZNF638, YBX3, YBX1, EWSR1, RBM15, LOC102724594, RBM5, HNRNPA1, RBM6, U2AF1, HNRNPUL1, RBMS1, SYNCRIP, PAXBP1, PRPF4, KHDRBS1, HNRNPK, PSIP1, ILF2, RBFOX3, PNN, ILF3, NCBP1, HNRNPU, FUS, ZC3H11A, HNRNPLL, MBNL2, ZNF326, MATR3, WT1, DDX1, DDX3X, TARDBP, DDB1, PCBP4, HNRNPC, SDE2, PCBP3, SRRT, WBP11, CDC5L, RBMX, HNRNPA2B1, SRSF1, DHX36, FUBP1, HNRNPD, MYEF2, DDX20, SRSF3, KIN, PUF60, ZC3H4, NUCLEOLIN, HNRNPH1, ZBTB35, PCBP2, PLRG1, FUBP3, TOE1, ZMAT2, WDR77, SRRM1, LUC7L3, CPEB1, NELFE, PRMT5, ZMAT5, SIN3A, SRSF9, NR5A1, G3BP1, PTBP1, SNIP1, CWC22, TFIP11, NONO, LIN28A, SRSF7, PPP1R8, SRSF4, NKAP, DDX3Y, PQBP1, ZFR, SPEN, PRPF19, RBFOX2, DHX9, TRIM24, DDX5, RBM39, RBM25, SNRNP70

Column: DataSheet1.XLSX-Table_S3-Unnamed_1
Caption: Click here for additional data file
Genes (161): TNIP1, NT5C2, FDPS, GALNT12, FASN, STAR, PRAME, DNAH14, ZFPM2, DGCR8, SSX2IP, CPED1, RBM28, EGLN2, GGCT, IKBKB, PDCD2, LRPPRC, DNAJC21, MVP, CEP57L1, ARAP1, RAC3, DNMT3B, KRT18, SLC25A1, GABRE, R3HDM4, USP4, RNASEK, ORC6, MGAT1, KNTC1, MDK, NDEL1, ANKS6, CDC6, SLC16A1, ZMYND8, EIF2S3, WWC2, PGM3, VWDE, CAMTA2, METTL5, HEPH, ZNF74, TUSC3, ARHGAP4, DNAJC2, PAICS, CKB, AIG1, ARHGAP6, FMNL1, EIF4H, HMGCS1, BTNL9, S100A6, EI24, BZW2, SQLE, CA8, SNRPE, NCBP2, AK6, RPL7L1, HDDC2, FADS1, ASNS, EIF3M, GART, GAR1, PHYKPL, ARPC2, NBEAL2, AHCYL1, PSMD11, FGFR3, GPR108, DHRS11, WNK4, ASAP3, PNPLA6, SERHL2, TCIRG1, SPTBN2, GPSM3, SEH1L, NAE1, DAP3, ALDH1A2, ARL1, BCOR, SMYD3, IGF2BP3, CTSA, TRIT1, MKRN3, TSR1, SIPA1, AGRN, NDUFA5, FBXO22, NASP, MAX, INPP5K, UNC119, ECM1, RANBP1, KRT8, CENPH, FDFT1, GMPS, PAXIP1, SSB, WWP2, KCNAB2, GABARAP, CDC42BPA, PCCB, LRCH4, PSMD5, BLMH, TMUB2, EZH2, ELP2, DCUN1D5, AIRIM, ACACA, CLCC1, MBD6, DLAT, NET1, SBNO2, CMBL, U2SURP, BRIX1, HBA2, CALU, HSPG2, UQCRH, YDJC, TJP1, THOC2, PTK2B, PYCR1, EME1, CAPRIN1, PTGER3, PSMG1, PNCK, CDC45, CELSR2, OLA1, ACSM3, EZH1, ANKRD13D, RFC5, STX4, GMNN

Column: DataSheet1.XLSX-Table_S6-Table_S6_Co-regulated_genes_of_HNRNPK_in_three_regulatory_model; DataSheet1.XLSX-Table_S7-Unnamed_2
Caption: Click here for additional data file
Genes (33): RPL7L1, STAR, RNASEK, SSB, GPR108, ARL1, PRAME, THOC2, KRT18, METTL5, GAR1, HEPH, PAXIP1, CPED1, AK6, SMYD3, ALDH1A2, CMBL, ARAP1, HMGCS1, TCIRG1, ORC6, EIF4H, ASNS, WWC2, AGRN, TJP1, HDDC2, BZW2, EZH1, GMNN, DHRS11, R3HDM4

Column: DataSheet1.XLSX-Table_S6-Unnamed_1; DataSheet1.XLSX-Table_S8-Unnamed_4
Caption: Click here for additional data file
Genes (201): STXBP2, ZNF638, RNH1, CD46, WDR45, DCTN2, RABGGTB, TBC1D9B, N4BP2L2, LETMD1, MLXIP, HDAC6, LONP1, FANCI, ACSS2, RELA, CCT7, CKLF, MAZ, LZTR1, ZNF207, IARS1, FNBP4, PCID2, HP1BP3, FBXO9, CRBN, SRSF11, CAPZA1, ANAPC5, PSME2, SLC6A8, MORF4L2, SMG9, AP1G2, UROD, CIAO1, ACTB, GORASP1, EIF4G2, NDUFV3, MVD, TRA2B, SNRNP70, SMARCE1, HNRNPL, GNAS, PRPF3, HEXA, PHB1, RPS6KB2, GAK, PSMA3, ANKS6, THOC1, QRICH1, STARD3, NOP53, ADD3, COPE, TCERG1, KDM6A, EML2, PPP6R2, TCIRG1, TIA1, G3BP1, P4HB, CRELD1, SP3, TMEM116, TACC3, GRHPR, MED25, PCBP2, RBCK1, CPNE1, GTPBP2, NAP1L1, IST1, DAZAP1, GTF2I, THOP1, HMGCS1, RBM5, BSDC1, CCNL2, VEGFA, MECR, GABRE, RNASET2, ATF7IP2, GMNN, UBE3A, RSRC2, SLC26A6, ZNF692, TMEM63B, HMBOX1, MED24, SRRM1, ACTN4, WSB1, ASXL1, EEF1D, LRPPRC, LYPLA2, ARFIP2, GAR1, NRDC, UPF3A, RBMX, EBP, KIFC3, ZC3H11A, RCSD1, FLNA, DCTD, TMEM165, MSH5, ABCD4, NDUFB3, HNRNPA1, TMEM273, LSS, KIF23, KMT5C, CHEK2, PCF11, CLASRP, ZNF655, ASNS, SEMA4C, DNAJC7, KRT18, SNX5, TMC6, TAF1D, RPL15, PRKCSH, VDAC3, NKTR, PCGF5, LUC7L, DNM1, TFRC, EIF4H, FXR1, CCHCR1, SAT1, PLD3, ZNF714, TLN1, STK25, SEPTIN6, PRMT1, PKP4, RBIS, GRAMD1A, GPI, HNRNPC, CARS1, AK6, MACROH2A1, SREBF2, MPP1, PAFAH1B1, ARAP1, HNRNPM, ABCA7, AKT1, SERBP1, THEM4, APEH, CDCA7, ISOC2, PPIL2, TCF3, PFKL, ALDH1A2, CHLSN, ERMARD, PSME4, SIRAL2, ATAD3B, LTBP4, ITGB3BP, POLD4, HMGN1, MYL4, HDAC7, LMBR1L, METTL5, DCAF8, RAB11A, UBE2Z, NQO2, RBM39, SLC25A37, PARP6, SNRNP25

Column: DataSheet1.XLSX-Table_S6-Unnamed_2; DataSheet1.XLSX-Table_S8-Unnamed_8
Caption: Click here for additional data file
Genes (71): NUP42, APEH, PCID2, HDAC7, GTPBP2, PRICKLE4, KDM6A, ZC3H11A, TMEM116, BCAT1, NRDC, AP1G2, LETMD1, RBM5, TMEM165, PCBP2, CNPY2, CMBL, CD46, RABGGTB, SLC6A8, DAZAP1, ACTN4, HP1BP3, RPL18, ZRANB2, RBCK1, VEGFA, BAG6, HNRNPA1, ZNF207, PRAME, MTHFD2, SAT1, HDAC6, ZNF692, EIF4A2, ANXA2, PCF11, TRA2B, LUC7L, SNX5, HNRNPA2B1, CCNB1IP1, RPS3A, METTL5, TCF3, BTBD1, RPS27A, UFD1, CDK19, UBR4, GPBP1L1, THEM4, TAF1D, RBM39, GLUL, TFPI, AK6, ASAH1, SRSF11, EEF1B2, INTS9, MPP1, VDAC3, HNRNPC, ATF7IP2, SSB, MED25, ARAP1, ARFGAP2

Column: DataSheet1.XLSX-Table_S6-Unnamed_3; DataSheet1.XLSX-Table_S9-Unnamed_3
Caption: Click here for additional data file
Genes (238): PTGR2, CALU, CPEB1, URB2, TMEM97, POLR3G, PPP1R26, BCOR, EZH2, FOXH1, ITPKA, NCBP2, BAG2, ECM1, AMHR2, CA8, IGSF3, METTL5, YWHAG, PRIM1, TRIT1, PNCK, KCNK5, CEP57L1, PSMG1, IPO7, UBA2, AGRN, XPR1, CDC45, CKB, ASIC4, SATB2, HOXB9, GTF3C4, KIF14, FAM178B, NET1, PPIL1, TUBA1C, CAPRIN1, TSR1, PDCD2, TRIM24, SLC16A1, GRIN2D, CBX2, SSBP1, XRCC2, NUP133, FASN, TPD52L1, TFB2M, KLHL23, ALDH1A2, RPL7L1, MAK16, TUSC3, IARS2, MRPL40, RHPN2, CDC6, KCNMB3, SCG3, ZYG11A, TIMM17A, QSER1, WWC2, NUP107, ZMYM4, PRAME, BLTP3A, CPED1, ZNF74, GTF2H3, SCARB1, TWSG1, NAA15, IFT25, THOC2, HSPA4, BZW2, EEF1E1, EME1, LRP12, PTPRH, NHSL3, ZFPM2, FDPS, GAL, SP6, CCDC8, SMYD3, SPTBN2, XPO5, SEH1L, RELN, RCOR2, LRP5, DNAH14, ASNS, ZIC2, ASAP3, GORASP2, CRKL, PDCD2L, LRRC8E, PPP1R14C, CCT8, UCHL5, STRIP2, CAV2, SLC25A1, CELSR2, SNRPD1, PAXIP1, HOXB4, KDM1A, PKP3, RAC3, NMU, ABCE1, FGFR3, PCCB, SPRYD7, DONSON, MEX3B, LEPR, KCNN1, MRPL30, WDHD1, AIG1, ATP7B, MEX3A, KDELR3, ELP2, RBM28, HSPG2, NUP43, TJP1, FBXO22, MRTO4, FAT1, NDC1, NQO1, ADAMTS14, NSUN2, GAR1, BTNL9, SCIN, SMARCC1, MTIF2, IGF2BP3, DNAH8, MRPS16, GNL2, UBFD1, FGFR4, CLCC1, PPM1E, FADS1, FBXO5, PLA2G12A, GMNN, C22orf39, AFG3L2, B4GALNT1, LAPTM4B, SYNCRIP, ARHGAP21, U2SURP, DKC1, GMPS, UQCRH, MIPOL1, SKP2, ICAM5, CHAF1B, STIL, VGF, RAD50, PYCR1, MSH6, SLC7A11, MSH2, DNAJC12, NASP, KRT8, MCUR1, FSCN1, GOLIM4, SQLE, TMEM98, ZNF280B, GCSH, SMIM13, DNMT3B, MRPS30, SLC10A4, ZNF311, GART, DFFA, THUMPD3, MEIS2, USP48, ANKMY2, ZNF584, DUS4L, NCKAP1, NUDCD2, RHOBTB3, ACAT2, STAR, RHEB, CLDN12, BLMH, GLO1, SLC25A21, TEAD1, CENPN, DHRS11, ALDH1B1, NAE1, DAP3, FH, SNRPG, BOLA3, AIRIM, OSBP, CETN3, HOXB6, CEP85, SSB, GTPBP4, KRT18, AK6, CMBL, ACVR2B

Column: DataSheet1.XLSX-Table_S7-Unnamed_1; DataSheet1.XLSX-Table_S8-Unnamed_3; DataSheet1.XLSX-Table_S8-Unnamed_7
Caption: Click here for additional data file
Genes (739): MED8, PRKD2, NADK, TSPAN14, C11orf68, ITGB3BP, PAPOLA, USB1, GRIPAP1, MIGA2, STARD4, GLT8D1, LIMA1, PTGES2, UPF3A, TIA1, COA1, SNRNP70, WNK1, MTMR14, MCM4, LSS, RMND5B, TMEM41A, CDV3, MLXIP, FANCA, SLC37A4, PTK2B, UBE2F, CPNE1, PPP6R2, DCAKD, MRPS33, CAPN2, STAG2, HMGCS1, TFPI, MYNN, BZW2, CAPZA1, LMBR1L, CCHCR1, KHNYN, ACTL6A, DHX15, KMT5C, TACC3, APEH, NAT10, RBM41, FLNA, RAB11A, DHDDS, RABGGTB, NAP1L1, PKIB, DECR2, TTC3, EYA3, SSR3, USP39, SIN3B, SRSF11, SEC61A1, HINT1, CENPV, DCAF10, COPE, INTS9, PCGF5, KIF23, ODR4, AP3B1, EXOSC8, MSH5, PSMC3IP, EBP, SLC25A23, UBB, RCSD1, PMPCA, AP1G2, VEGFA, ESYT1, PRPF3, HNRNPA2B1, THOC5, MVD, TMEM165, NECAP2, POLR2B, BABAM1, SLC26A6, NAA16, DCUN1D5, LYPLA2, SEMA4C, CLPTM1L, NDRG2, TXNRD1, GTF2I, TPP1, DLG5, HDAC7, TMEM116, MTRR, APLP2, PRELID2, VHL, MECR, RALGDS, UQCRQ, ECI1, EIF4A2, DEAF1, SEC13, IRAK1, B4GALT2, DMXL1, TMEM214, ANAPC10, DDX39B, BTBD1, ARFGAP3, ASXL1, TAPBP, SORT1, OMA1, PRPF31, CEPT1, RPL22, GCAT, ARFIP2, CD46, RNF14, MFGE8, ATF3, PPP1R12A, ARFGAP2, ANAPC13, UFD1, ZNF580, DCAF16, LARS2, PARPBP, SEC24D, ACTN4, AKR1A1, CDC42SE1, ANXA11, PSME4, SNX11, STRN4, CFLAR, R3HDM4, ATPAF2, MITD1, TJP2, FANCI, WHR1, G3BP1, CD151, SACK1A, RFC4, YWHAZ, P4HA2, RPL15, EXOSC2, MICOS10-NBL1, KIAA0319L, PPIL2, FUS, TTC17, EEF1B2, NIBAN2, POFUT4, KEL, MYL12A, GNPAT, BCAT1, ARL4A, R3HDM1, EXOC3, PKP4, PHB1, ZNF780A, ZNF207, SAT1, ORC6, AKT1, NLRP1, GPANK1, LETMD1, SMYD3, KDM5C, LRPPRC, STT3B, FYRD1, LONP1, ATAD3B, GDPD5, TCIRG1, BKGD, DCTN2, PLXND1, GON4L, CCNL2, TLE5, DENND5A, DHRS11, FLOT1, DCAF8, SPIDR, COPA, HNRNPA1, TMEM234, DLGAP5, WWC2, BET1, NCAPG2, WDR45, MDC1, THOC1, HDAC6, MTHFD2, EIF2B3, CHEK2, MANF, E2F4, POLE, PLK4, TJP1, SLC25A37, BCL7B, MORF4L2, NOP2, EDC4, PAFAH1B1, STK25, NUP42, NQO2, MTHFD2L, RFESD, GNAS, HLTF, ARL1, MTFR1L, BCL2L1, HMGN1, MED25, TMX3, USP36, TMEM63B, ATP5F1D, ZNF107, HEXA, PPOX, OARD1, HP1BP3, SMARCE1, THOC2, PPIP5K2, NDUFV1, RPS27A, RPS3A, TPI1, PAXBP1, LRRFIP1, ZNF692, UBC, WDTC1, HEPH, MYL4, POLA2, HMBOX1, ZNF638, ACSF3, ERMARD, GMNN, EEF1D, PCID2, ERV3-1, SDF2, TFRC, HMGB3, GRAMD1A, PPP1R10, MIA3, FADS3, OXR1, ARFRP1, AHI1, CZIB, NKTR, ATP5MF, PRMT1, DOT1L, FXR1, ST7L, METTL17, CMBL, CIZ1, ANAPC5, RNH1, TFDP2, SLC6A8, GOLGA4, NDUFV3, CNIH1, LRR1, IDI1, CEP152, SEC31B, G3BP2, ATP2A3, AK6, EMP3, BRD9, UBAP2L, ZGPAT, CSNK1E, LUC7L, C21orf58, TCF3, INPPL1, TSC22D2, BSDC1, INTS8, RBM5, PCBP2, ADD3, ABHD14B, MON2, MRPL16, REPIN1, RPL7L1, ERCC1, DMAP1, MEMO1, PRKCSH, PIEZO1, EZH1, STARD3, GUK1, GAK, OFD1, HOXB3, CYRIB, EIF4H, EPC1, PRKAR2A, PKMYT1, LYRM1, DAZAP1, UROD, NAA11, MYL6B, DNAJB6, MRPL33, P4HB, GTF3C2, SMIM30, CRYZ, TAOK3, PRRC2C, ARFGAP1, NHLRC3, SLC30A9, ECT2, UBE2V1, DPP8, PHF12, RNF207, THEM4, MFF, FBL, RBCK1, IVNS1ABP, IPO5, GORASP1, TMEM161B, CLTC, CNTRL, LIMS1, SETD4, ZRANB2, SLCO4A1, SLC35A2, ZNF346, ATE1, RAP1GDS1, ZNF611, CSTF1, CKLF, SUB1, MINK1, TSEN15, ATF7IP2, ATP6V0A1, THOP1, SETDB1, CHLSN, ZNF280D, KRT18, ZC3H11A, POLD4, LDLRAP1, KIFC3, MPV17, ZFAND5, ILF3, KLHL22, MAGED2, CCT7, ZWINT, NUMA1, QRICH1, ACTB, PCYT2, CREBZF, GPBP1, YEATS2, BCAT2, SS18, MSTO1, TLN1, GEMIN7, SMG9, ABCD4, TSPAN17, PFKFB4, MDH1, NRDC, STAR, MATK, UBE3A, MAP2K2, FAF1, ADCY7, RHOC, ZFYVE27, TTL, ESRRB, CEP192, TMC6, ARL6IP6, IMPDH1, DDX39A, DHX36, HAUS7, ASAH1, GPI, S100A13, EML2, SEPTIN6, CAST, TAL1, EIF4ENIF1, SNRPA, GAR1, SRRM1, USP15, AGRN, CTSB, RBM39, NMRAL1, ANKLE2, CIAO1, TCERG1, TBC1D9B, ACCS, CRTAP, NR2C1, PTRH2, XPC, CAPN1, PPFIA3, ABCC5, KIF21A, LTBP4, LUC7L2, ARV1, DOCK8, PILRB, HNRNPA3, WNK4, COPS2, FNBP4, ANXA2, CRELD1, GGA1, EIF4G2, RBIS, FCSK, PDE4DIP, SNRNP25, ISG20L2, DPH5, PLOD3, ANKS6, TIAL1, EIF2B4, HNRNPL, NUP98, AZIN1, TRPV2, DELE1, FHIP2B, NADSYN1, NAT9, GTPBP2, GLUL, PI4KA, SMAD3, IL23R, ZNF320, CEP95, PRICKLE4, PLD3, CSDE1, KXD1, TMEM167A, XRRA1, HNRNPLL, UBR4, ASH2L, DNPEP, FBXL13, NLRP2, USP16, MRPL20, CAPNS1, PARP6, NDUFB3, KSR1, POR, UBE2Z, GRAP2, PFKL, GABRE, DENND4A, PCF11, CD55, RIF1, SLC6A6, CCNB1IP1, IRF3, SWI5, FASTK, PIN1, GRHPR, CPED1, ZNF714, MEF2C, ASNS, RPL18, TTC32, DPH3, C6orf89, RAD23A, RAB6A, HM13, CTSH, BAG6, PABPC4, PPP2R5C, RELA, RPAP3, MAZ, PTP4A3, ACIN1, RNASEK, FCHO1, PI4KB, NCAPD2, LARP4, ZNF655, SECISBP2, NOP53, EHMT2, IARS1, ATF6B, SNRNP200, DNAJC7, CLASRP, ACADVL, RPS6KB2, SAFB, NUP214, PAXIP1, SP3, TMEM39A, ISOC2, ZHX1, GPBP1L1, DMC1, TOP3B, DCTD, HDDC2, TMEM263, SLC20A2, HOMEZ, PPIL3, CLHC1, NAXD, MED24, RBFA, ELMOD3, CIAO2A, PRMT5, TKFC, ARAP1, SAP30BP, LBHD1, RICTOR, ZNF558, PEX19, CABIN1, GPR108, KDM6A, ANAPC4, NEDD1, SERBP1, CLASP1, RBM26, CYBRD1, ATP5MJ, SEPTIN7, AGPAT1, WSB1, RNASET2, HNRNPC, PRAME, SRSF4, AGPAT3, SEPTIN9, B4GALT3, MPP1, DGUOK, CHAMP1, KLC4, EIF3B, HNRNPM, HNRNPK, MXD3, SREBF2, NDUFA3, CARS1, ABCA7, TAFA2, FASTKD4, GGPS1, MACROH2A1, ZNF83, CIT, CDCA7, STXBP2, ANKRD11, G2E3, PCSK6, CDK19, RAD51C, KRABD5, MAP4, MYO19, N4BP2L2, ALDH1A2, SREBF1, HPS1, SEC22C, PLD1, CBS, PSME2, TRA2B, TANK, ZDHHC17, TROAP, AP1B1, MAP4K4, SSB, PAQR3, IMMP1L, TBCD, SNX5, PLEKHA5, CCS, TIMM50, CREM, TAOK2, ABCB8, EHBP1, TMEM273, TDRKH, ACSS2, BRIX1, ARHGDIB, CRBN, METTL5, MTG2, SIRAL2, VMP1, NUP62, SEPTIN5, HMBS, VPS39, IST1, MLH1, CPSF4, RBMX, PRDX1, CNPY2, GATD1, SRRM2, TMEM63A, DNAL1, CFH, NEMF, COX5B, TAF1D, CAPN15, BROX, VPS29, FBXO9, ARVCF, DNM1, PSMA3, OSTC, RSRC2, SHC1, HMG20B, CENPL, SRSF9, GPAA1, ETF1, ARMC10, LZTR1, VDAC3, ANKRD17

Column: DataSheet1.XLSX-Table_S7-Unnamed_4
Caption: Click here for additional data file
Genes (573): IL2RG, URB2, NSUN2, TYMP, ICAM3, EIF3M, MOCOS, CSNK2A1, CALU, MVP, ATXN1, MAST3, PTPRH, ZNF584, LRRC25, ADAMTS14, ELMO1, CTBP2, PRR14, ACVR2B, RSU1, HLA-E, HOXB9, GALNT5, FOSL2, AMHR2, DHRS11, ARHGAP25, NET1, RFC4, FOXJ2, SYNCRIP, CHAF1B, TMEM74B, STAT6, SSX2IP, ZFAND2B, DONSON, PLEK, IFI30, SYTL1, TMEM41A, WNK4, TAPBPL, CHML, GOLIM4, FGFR3, GSDMD, IRF9, ANKS6, FBXO45, PSMB2, DNMT3B, MYO1F, PILRA, DENND1C, ZDHHC18, OSER1, GABARAP, PLA2G12A, UCK2, NHERF1, ACLY, SPTBN2, DARS2, TFE3, ZCCHC7, LGALS3, STRIP2, DDX1, DHRS7, WDHD1, TSR1, YDJC, ATP7B, CPEB1, VAV1, MFNG, SNRPD1, TNFRSF14, EMILIN2, GAA, ARL8A, ARRB2, NDC80, WSCD2, TUBA1C, DEDD2, ASNS, MYO1G, CDC45, EIF2S3, SKP2, KNOP1, BIN2, IL10RA, SH3BGRL3, USP48, TBX18, LONRF2, CENPN, ANKMY2, RHOBTB3, HSPA4, IFITM2, ERI2, CSE1L, TWSG1, ACSL1, MEIS2, VGF, EME1, MTIF2, CFP, TFEB, VWDE, RAD50, RAP1GAP2, IL16, GRIN2D, STK17A, THUMPD3, LILRB2, MARCKS, ZMYM4, CPED1, PGR, DKC1, SCD, POLR2D, SCG3, CAMTA2, DENND2D, OSBP, RBM20, ZNF74, EGLN2, UBXN11, SLC43A2, HOXB4, CYTIP, ATOSB, FGD3, CIDEB, PTPRS, ARAP1, NDC1, PTK2B, RNF167, LAPTM4B, AK6, MECOM, MSMO1, CAV2, ARID5A, CDA, PLCB2, MRPL40, MYEOV, MDK, FGR, FOXH1, PRAM1, IARS2, ANPEP, PDCD2L, WDR43, MAN2B2, HLA-B, MAP1B, PITPNC1, SLC25A1, MEX3A, PAICS, SH2D3C, NINJ1, FCGRT, HGSNAT, CCDC88B, FBXO5, NT5C2, BLTP3A, GORASP2, MGAT1, PPM1E, ELP2, TNK2, TAGAP, EIF4H, POLR3G, NUDT21, UBFD1, CLNS1A, WDFY4, CTSA, HSPA4L, RANBP1, HOXB6, GTF2H3, ARHGAP30, OSCAR, CETN3, EFCAB10, RAB37, TBXAS1, ACACA, S100A6, NASP, FAT1, MORN4, IGSF3, CYP51A1, PGBD1, SELPLG, PUS7, RBM28, LILRB3, HACD3, CDC42BPA, PDCD2, MRPS30, GMNN, UCHL5, DNAH14, NUP107, SEH1L, SCML2, RFWD3, EXTL2, IFFO1, RHEB, PNCK, AIRIM, STK17B, IKBKB, ATG16L2, SASH3, IGF2BP3, DOK3, SERHL2, WAS, CBX2, PPIL1, GLIPR2, DEPDC4, MRTO4, PDLIM2, FMNL1, RELT, GCSH, HBA1, HDDC2, MXD1, LST1, DUSP1, KCNMB3, COTL1, SLC10A4, ITGAL, ALDH1A2, CMBL, GTF3C4, WWP2, SIGLEC7, DUS4L, NAA35, CEACAM3, SNRPG, CSF3R, LILRA6, IAH1, ARRDC5, TRIT1, MAN2B1, NUP133, PREX1, SMIM13, TRAF3IP3, PPAT, GMPS, NLRC5, GPS2, HENMT1, YWHAG, TET1, TOM1L2, NMU, NQO1, PTGER3, MICAL1, CEP85, STIL, OLA1, TMEM209, KDM1A, RARA, UBA2, USF2, PBX3, C5AR1, PNPLA6, LPAR2, TCIRG1, GPR108, SSH3, LRCH4, TNIP1, MAK16, SLC25A28, AFG3L2, PSMB8, SNN, ZNFX1, STX4, PSMD11, PRIM1, ITPRIP, FADS1, THEMIS2, BLMH, IRF1, RGS19, RAD1, R3HDM4, ATAD5, KRT19, PYCR1, SATB2, RHOG, PHYKPL, KDELR3, QSER1, PARP10, ABRACL, UNC119, SLC7A7, BEST1, HECA, NCBP2, PSMB9, CDC6, ORC6, ACAP1, S100A4, TMEM97, NBPF14, MAP2K3, KCNN1, ACSM3, CCDC159, RDX, MAPK13, FDPS, CDKN2D, ADAM8, TRIM24, MOB3A, UQCRH, KRT18, PHF11, FSCN1, XPOT, ECM1, MSH6, CCDC8, SLC15A3, USF1, PNRC1, MCUR1, SFXN3, NDEL1, ITGB2, TYROBP, RASSF4, SEMA4A, TPD52L1, CENPH, BZW2, LDLRAD4, TBC1D10C, TUSC3, SIPA1, TUBA4A, SSB, ITGAM, EZH2, RNF149, CELSR2, SLC37A1, FAM178B, GNAI2, HSPG2, DLK1, SPI1, SCIN, LSP1, SLC25A13, MTX2, RHBDF2, KIF14, STAR, CAPRIN1, XPO5, CYFIP2, AHCYL1, CSK, PPP1R18, RFC5, SH3BP2, GGCT, FASN, FPR1, TBC1D1, CPQ, C22orf39, FGFR4, CKB, SMARCC1, TSTD1, POU2F2, TOM1L1, NPEPL1, ARRDC1, CPZ, MAP3K3, C1orf162, MEX3B, BCL3, SCARB1, RASAL3, CORO1A, DFFA, FDFT1, MBD6, SPSB3, RIPK3, TINF2, AKNA, RCOR2, RPL7L1, JAK3, EFHD2, AQP9, NBEAL2, GMIP, DGKA, MYO5A, ITPKA, IRF5, KNTC1, PKP3, PTPN6, LRP5, ALOX5AP, PSMG1, HBA2, ALOX5, LYST, DEF6, IQSEC1, LINGO1, ALDH1L2, METTL5, SPRY4, PCCB, AMOTL1, BCOR, TIMP2, FGD2, VANGL2, RXRA, GTPBP4, LEPR, INPP5K, EHD1, BRIX1, DGCR8, LGALS9, STK10, MYO15B, CEP57L1, AGRN, GPSM3, TOMM20, SP6, TAP1, ARHGAP6, KLHL23, XRCC2, EEF1E1, CNPY3, PSMD5, EI24, LRPPRC, MIPOL1, KCNK5, OGFR, EZH1, KRT8, CEBPB, ARHGAP4, CXCL16, TIMM17A, LRRC8E, ACAA1, ARHGAP27, DNAH8, LTB4R, CCT6A, SLC16A3, ARHGAP9, GART, S100A10, ATP6V0D1, ROR2, SLC25A21, RNF166, ZNF311, GALNT12, FH, IFT25, KLF2, RAN, ZYG11A, SBNO2, ST3GAL1, FBXO17, NHSL3, ANKRD13D, CYTH1, KCNAB2, LAT2, LAPTM5, MRPS16, GNL2, GLO1, UNC93B1, SLC12A9, SLC44A2, ACAT2, MLKL, SLC11A1, ISG20, FGF2, DNAAF5, BOLA3, IPO7, ASAP3, BAG2, KCTD3, CD300LF, TNFSF12, DNAJC21, FBXO22, NUP43, TMUB2, PLEKHM1, LIMD2, CRKL, ASIC4, RASGRP2, YPEL3, NOSTRIN, NAE1, ICAM5, TMEM98, LAIR1, STK38, PPP1R26, RAC3, SLC16A1, CLCC1, ZFP36

Column: DataSheet1.XLSX-Table_S7-Unnamed_5
Caption: Click here for additional data file
Genes (689): POLD4, TFRC, PDCD10, GDA, CD59, DPH1, ORMDL1, USP3, TSLIG1, CCDC91, GIPR, DPH3, EGFL7, CLK2, FUBP1, EIF4A1, C21orf58, CAPN7, HSF1, LSS, HNRNPUL1, PSME2, IPO9, FN3K, NDUFC1, IQSEC2, SAMSN1, COX11, GLOD4, RNH1, GOLGA4, CENPO, TIA1, CYBRD1, DDHD2, CNOT10, UROS, POLD3, MAPK9, NRF1, NECAP2, GLYR1, EWSR1, LIG1, NAA60, ATF7IP2, FHOD1, CCDC88A, FTH1, TANK, USP34, NBEAL2, RCSD1, TASOR2, SLC20A2, RPL35A, ARFGAP1, PPIG, TFDP1, HNRNPM, FRG1, SUN1, TIAL1, RABL6, THEM4, MCM7, DNA2, DNM1, ANKLE2, GNL1, OPN3, MTHFR, ARAP1, CD46, ANKRD17, ZC3H18, DLG1, C2CD2L, FHIP2B, ISOC2, DYNC1I2, IDI1, NDRG2, GIGYF2, KNL1, ZBTB40, UBE2G2, PSMA2, PPIP5K2, RBM38, CIZ1, RNF14, EIF3B, ARL4A, RPL21, GABRE, RBM39, ABHD14A-ACY1, NFRKB, SACK1A, HMGXB3, DLAT, SLC25A36, ETFDH, ZFAND1, DNAJB6, CTNNB1, CUX1, ELP2, PHF19, TTC17, MYB, TAF1C, TJP1, GOLGA2, ATP6V1E1, GTF3C2, ZFAND6, FIP1L1, SNW1, PRICKLE4, ACBD6, PDE4DIP, BCL2L1, OLA1, PIGG, COA1, SLC6A6, PCSK6, HOXB3, RTCA, NBPF1, CHLSN, MYL12A, EIF4G3, ASCC1, NOL8, SF3A1, ARIH2, PDLIM7, KDM1B, DCTN1, NDUFA5, FRRS1, RIF1, PRP4K, DDX50, CRYZ, VWDE, PPP5C, RBM3, AP2B1, COX6C, SRI, PTGER3, TBL1XR1, POFUT4, RPAP3, ABHD5, CHEK2, INF2, TAFA2, DUS2, SEC23IP, WNK1, CFLAR, ACACA, PHF20, TMCC1, BPTF, CTBP1, HNRNPK, LRP8, TBCD, CD63, MIIP, CPED1, EIF2D, SH3BGRL, TFDP2, SREBF2, CDK5RAP3, RWDD1, RIOK3, HOMEZ, NIPBL, RPL17, LUC7L, DCP2, NELFE, CIRBP, WBP2, LSR, SNAPC3, AGAP3, C11orf58, CENPE, NIPA2, SLC38A10, PSPC1, PABPC1, MLLT10, MEAF6, TCF25, SRSF1, GTF2H2C, MAN2A2, SLC29A1, CLCN7, NOL4L, DCTN2, LRRC14, ZFC3H1, TBC1D20, NT5DC2, HNRNPD, TCP1, PRDM15, ARV1, PHKB, DGCR8, EIF4H, IL23R, PRRC2B, TRIM27, BUB1, MTFR1L, RAC3, FAAP20, PCOLCE, CLN8, GULP1, TCOF1, NPM1, NQO2, CDK10, TCF3, ANKS6, PSMD13, STON2, ARHGEF1, PDK1, MMS19, BAHCC1, NCOA7, TTC32, GALNT10, CDK11A, MUTYH, DAZAP1, MARK2, RPL41, SEPTIN6, IVNS1ABP, ANKRD11, CD55, RAVER1, INPPL1, ING5, CDC42BPA, POLB, FBRSL1, RBBP6, MTHFD2, EPB41L2, SENP6, NKTR, TBC1D7, TRA2B, ATP5PB, DENND4A, G3BP2, GANAB, DNHD1, COCH, COP1, SPAG5, LRRFIP1, SGO1, ACAP2, SLC22A5, MATR3, UBR3, NASP, CHMP2A, HMG20A, RUVBL2, THOP1, BORCS8, MKI67, TRNT1, KLHL36, SRRM1, CLTC, LARP4, CNOT1, AGPAT3, POP5, KPNB1, PIDD1, SEC31A, MBIP, KAT6B, FLNB, CPNE7, MRPL22, ACTB, FKBP1A, TSPAN17, PSMA3, ALDH4A1, ZBTB38, POC1B, CC2D1B, FANCI, CRYZL1, NOLC1, BORCS8-MEF2B, DCAF13, ATP6V1B2, U2SURP, FGGY, PARP6, UROD, DESI1, RGS5, CEP43, CAPN2, TMEM14B, ATG4B, PIP5K1B, NCOR2, ERBIN, SETD5, PI4KA, RPS26, MAN1B1, RAB11A, ZNF611, MVD, TRABD, MTHFD2L, IFRD1, THAP6, MGAT1, AKAP9, NDUFAF6, FAM193B, ZRANB2, METTL5, CMC2, GYPC, MRPL43, GPBP1, ZFR, PRR13, VARS1, NAP1L1, SNX5, CPNE1, DDX55, ELOVL1, MICOS10, ARFIP2, CD33, RAB11FIP1, PIP4P2, LARS1, BAG6, WHR1, PRMT2, ILF3, ERV3-1, PAPOLA, SYNRG, SLC25A19, DMWD, DDX39A, ACCS, ADGRV1, BCL2L12, NARS1, PCGF5, QKI, GOLGA1, NAA11, SLC11A2, IDH3A, HSPA8, EIF3M, TCERG1, NARF, SETDB1, GFOD1, GAPVD1, FAM185A, C18orf54, PNISR, CASP8, TARBP1, DCTD, TUSC3, ECM1, SLTM, MRPL48, NCAPD2, RPS27A, CENPV, AAAS, UBB, ATAD3B, AGO2, DNAJC21, MAPKAPK5, RPS14, APLP2, EXOSC10, KIAA1328, TTC3, LMBR1, NOP2, GYPB, GLUL, HDAC7, SPG21, SRSF3, PRMT1, SLC30A9, ZC3H11A, RAI1, CBX5, UGGT2, TATDN1, ATP5MF, CPSF2, TSPAN3, ADD3, ANKRD16, R3HDM1, HSP90AA1, ANKRD10, ATP13A3, STXBP5, CALML4, STEAP1B, FANCD2, ANAPC5, ANAPC13, TMUB2, NFIC, LTO1, FAM13A, HARS2, LAMA5, MOB1A, AKIRIN1, BRIX1, CLIC1, TSNAX, NELFCD, DNAJC24, FASTKD1, MEIOB, ATF7, DNMT1, PPIL3, NAP1L4, MFF, KDM6A, CCAR1, IMMP1L, VPS26B, MPP1, PRPF8, MBD5, CCDC66, PCNP, DNM2, HNRNPC, NFE2, PHPT1, CDC123, RBM5, CCDC150, NOL7, NPTN, FLOT1, ATP6V1H, API5, SERBP1, AURKB, UQCRH, RIPOR3, ADARB1, NUP62, KHSRP, GNE, PPP2R5C, GPN3, SLC37A3, PML, DENND1A, TFG, SMPD4, CHKA, HMBOX1, TUG1, ZNF276, MEF2C, CAT, HNRNPA1, NSFL1C, LGALS8, UNC45A, THOC5, PABPN1, AIFM1, PICALM, BCAT2, DHRS2, NMT1, PRDX3, GRTP1, ZHX1, EIF2A, CHD7, BFAR, PAQR3, CFAP263, YIF1B, VPS29, AKAP8L, CLCC1, TTL, UBE3C, PARPBP, ZNF107, HDAC10, ASAH1, MGAT4B, RPS24, NRDC, PSMD4, ERMARD, RPL4, DTD2, SPTA1, ZNF397, PARK7, ZNF480, DRC8, ANKRD46, HNRNPA2B1, KLHL22, HDGF, STAMBP, RBM12B, NACA, UPF3A, TPRKB, TARBP2, SRSF10, USP45, CDC42SE1, STAT3, AP3S1, SMARCC2, SAAL1, UBA5, HNRNPL, TMX2, MYO19, ARL5A, PTPRC, PRKAB1, HAT1, PLD3, ADCY7, ORC3, KNTC1, SRSF4, HDHD2, TNNI3, EPHX2, ZFP62, MIEF1, PPP1R12A, RBIS, CHD9, ZNF347, PMPCB, PPT2, IFNAR1, HYOU1, DHRS4, ITGB1, ZNF451, FASTKD4, CCT4, WNK4, GRAP2, LETMD1, CTDSP1, LONP2, QPRT, KLHDC4, THOC1, NLRP1, IGF2BP2, FOXRED1, FDPS, THOC2, GCFC2, TXNIP, GUK1, ZCCHC8, IGF2BP1, MSH5, EXOSC7, METTL3, INSIG1, ZFYVE28, RPS6KB1, RSF1, ADAT2, CSTF1, KRI1, CEP95, EIF4A2, PRICKLE3, HSPA14, DHRS1, MACF1, FMNL1, ELAPOR2, CZIB, RAB27A, KDM3B, PLD1, LYRM7, CAMKK2, RBM17, FCGR2C, YBX3, FBH1, SLC6A8, FLOT2, RNF123, ZNF146, HM13, CCT2, XRRA1, AMPD2, RPL31, CRADD, PPP6R2, GNAS, CCNG1, ZNF273, TTLL3, INTS11, GIT2, ZNF512, DCAF1, MAZ, PCBP2, ANP32E, ETF1, USP14, LBHD1, EHBP1L1, RABGGTB, NDUFA3, NSD3, ESYT2, SUPT5H, AKR1A1, FANCA, CHEK1, ATP6V0A1, SMC4, GGH, POLD2, SLC3A2, FAM219B, RPL7L1, EML3, MRPS11, PHC2
